Gene lists read by software from the paper's tables and supplementary files (Rummagene). Names were converted to human gene symbols, whatever the organism studied; row order is not kept.

Genes (25): ATF3, DDIT3, DDIT4, EIF2AK2, GADD45A, GADD45B, IFI6, IFIT1, IRF1, IRF9, ISG15, KLF10, MX1, NFKB2, NFKBIZ, OAS1, OAS2, PPP1R15A, RIGI, STAT1, TNFAIP3, TNFRSF9, TRAF1, TRIB3, TXNIP
Column: NIHMS1970882-supplement-3.xlsx-Statistical_Analysis_HCC366-gene_id

Genes (24): ATF3, CHAC1, DDIT3, DDIT4, GADD45A, GADD45B, IFI6, IFIT1, IFNB1, IFNL1, IRF1, ISG15, KLF10, MX1, NFKBIE, OAS1, OAS2, PPP1R15A, RELB, RIGI, STAT1, TNFAIP3, TRAF1, TRIB3
Column: NIHMS1970882-supplement-3.xlsx-Statistical_Analysis_NCI-H1650-gene_id

Genes (24): ATF3, DDIT3, EIF2AK2, GADD45A, GADD45B, IFI6, IFIT1, IL23A, IRF1, IRF9, ISG15, MX1, NFKB2, NFKBIZ, OAS1, OAS2, PPP1R15A, RIGI, STAT1, TNFAIP3, TNFRSF9, TRAF1, TRIB3, TXNIP
Column: NIHMS1970882-supplement-4.xlsx-Statistical_Analysis_HCC366-gene_id

Genes (407): ABCF1, ABL2, ACIN1, ACTB, ACTG1, ACTN4, ADIRF, AFAP1, AFF1, AGGF1, AGRN, AHDC1, AKAP8, AKR1E2, AKT1, ALDH3A2, ALG12, ALOXE3, ALPK2, ANAPC2, ANKRD11, ANKRD33B, ANKRD54, ANO6, AP3S1, APBB2, APOL6, ARHGAP32, ARHGAP42, ARHGEF7, ARIH2, ARL17B, ARMC7, ASAP2, ASB1, ASPH, ATG7, ATXN1, B4GALT5, BBC3, BBS12, BBS2, BMAL1, BRD9, C1orf159, CAB39, CALR, CAMK1G, CAPN2, CARMIL2, CCN1, CD300C, CD300H, CD300LB, CD44, CDC25B, CDC42EP3, CDCA5, CDKN1B, CDKN2A, CEP95, CFLAR, CHRNB2, CHTOP, CLIP3, CLIP4, CLMP, CNPY4, CORO1A, CPM, CRIM1, CRLF3, CRYM, CSF3, CSGALNACT1, CTAGE15, CTIF, CUL9, CXCL2, CXCL8, CYP2R1, DBF4, DCPS, DCUN1D5, DDX5, DDX60L, DEAF1, DEDD, DENND4B, DGAT2, DHCR24, DIDO1, DIS3L, DLAT, DLG2, DNAAF5, DNAH11, DNAH17, DNAJC3, DNAJC8, DNHD1, DOCK5, DOCK9, DRC2, DRC9, DTX2, DUSP16, ECD, ECH1, EGLN1, EHD1, EHF, ERAP2, ERBB2, ERCC6L2, ERFE, ERICH1, ERLIN2, ERRFI1, ETS1, EXOC1, FAM185A, FAM219A, FAM222B, FBXL5, FBXO25, FBXO45, FHL2, FOXK1, FRMD4A, FRMD8, FSTL4, FZR1, GABRQ, GADD45A, GALNT11, GATD3, GBF1, GBP2, GJC1, GNA11, GNGT1, GNPTG, GOLGA3, GPATCH11, GPN1, GPR176, GREB1L, GRIN2C, GSAP, GTF3C3, H3C6, H4C11, HELZ2, HERC6, HIP1R, HKDC1, HM13, HMGA2, HNRNPL, HNRNPU, HP1BP3, HSD17B12, HSD17B8, ICAM1, IFT46, IGF2R, IL10RB, IL16, IL32, IL6ST, IRGM, ISG15, ITGA3, JAZF1, JPT2, KANSL1L, KATNA1, KCNAB1, KCNB1, KDM1A, KDM4A, KIAA1549L, KIF22, KIF2C, KLHL29, KRT86, LAMB1, LDLRAD3, LDLRAD4, LIPA, LONP1, LRIG1, LRP11, LRRC8C, LSM10, LUZP1, MACF1, MACROH2A1, MAD1L1, MAEA, MAFK, MAN2B2, MAP3K5, MAPK6, MBTD1, MCF2L2, MCPH1, MEAK7, MED15, MED29, MET, MFSD6, MIER1, MIGA1, MLYCD, MT2A, MTMR2, MTMR7, MTRF1L, MVD, MYADM, MYEOV, MYH10, MYH9, NAALAD2, NALCN, NALF1, NAXD, NBPF8, NCBP1, NEDD4, NEIL2, NFATC2, NFE2L1, NFE2L2, NLN, NLRC4, NPIPB11, NPIPB3, NPIPB4, NPIPB5, NUBPL, NUDT8, NUP42, OSBP2, OSGIN1, PACS1, PALS1, PCNP, PDE4DIP, PDHB, PDXK, PGS1, PHRF1, PI4K2B, PIP5K1A, PLAT, PLPBP, POLK, POLR3C, PPIA, PPM1F, PPP1R15A, PPP2R2D, PRDX1, PRKAR1B, PRORP, PRPF8, PSG5, PSG9, PSMD14, PSMD2, PSMD3, PSMG2, PTPN1, PTPRK, PTPRN2, RAB13, RALB, RALY, RAPGEF5, RASA3, RASA4B, RELL1, RFC4, RFTN2, RFX7, RHOBTB2, RHOG, RIN2, RNF14, RNF170, RNF216, ROBO1, RPA1, RPP40, RPTOR, RRBP1, RRM2, RRP12, S100A11, SCP2, SEPTIN11, SEPTIN9, SERPINA1, SERPINA10, SERPINA6, SERPINB2, SF3B2, SFMBT1, SFR1, SGO2, SINHCAF, SKI, SLC12A7, SLC15A4, SLC19A1, SLC22A1, SLC22A5, SLC25A37, SLC35A1, SLC67A1, SLC7A1, SLCO3A1, SLITRK5, SMIM19, SNIP1, SOD2, SPAG4, SPAST, SPDYE16, SPDYE18, SPNS2, SPTBN1, SPTLC1, SQSTM1, SREBF1, SRGAP1, STC2, STK24, STK38L, STOML2, STPG4, SUCLG2, SUFU, SUN1, SVEP1, SWAP70, SYT11, TAFA3, TAOK3, TBC1D8, TCAF1, THOP1, THRB, THSD4, TJP1, TLN2, TMEM123, TMPRSS9, TNIP1, TOP1MT, TRAF1, TRAPPC12, TRERF1, TRIB3, TRIM47, TRIO, TRIP10, TRIP13, TRMT44, TRNAU1AP, TRNP1, TRRAP, TUBA1A, TUBB2B, TUBGCP2, TYW3, UQCC1, USF2, USP43, UTP25, VAMP2, VOPP1, WFS1, WNT9A, WWC1, YBX1, ZBED8L, ZBTB45, ZC3HAV1, ZDHHC11B, ZGPAT, ZHX2, ZMIZ2, ZNF124, ZNF142, ZNF19, ZNF250, ZNF345, ZNF407, ZNF44, ZNF444, ZNF75D, ZNF827, ZSCAN21
Column: NIHMS1970882-supplement-6.xlsx-XRN1KO_vs_Control-gene_list

Genes (172): ABCE1, ACSBG1, ADORA2A, AKT1S1, ANAPC10, ARL17A, ATG7, ATP1A1, ATP5MF, ATP6V1E2, ATPAF2, AUP1, BABAM2, BEST1, BLTP2, BOLA2, BOLA2-SMG1P6, BOLA2B, C19orf44, C1S, CBR4, CDCA7L, CEMIP, CHERP, COMMD5, CPSF4, CRLF3, CRYM, CUL7, DDX27, DDX60L, DGKE, DNAAF5, DNAH11, DNAH17, DNM1L, DRC3, DTX3L, EML5, EXOC7, FANCA, FCMR, FGF2, FKBP1A, FKBP4, FRMD6, FTH1, FXR2, GLS, GNG5, GNPTG, GTPBP1, GULP1, H3-3B, H3C14, H3C15, H4C14, H4C15, HIF1A, HLA-F, HMGA2, HTRA2, HYI, IDH3A, IL16, IL18BP, IL24, IRGM, JRK, KANSL1L, KCNIP4, KDM4A, KLC4, KMT2E, LARP6, LBX2, LPCAT3, LRRC37A2, LRRC41, LRRC49, LURAP1L, MAP3K20, MBNL3, MCPH1, MED17, MESD, MPDU1, MTHFD2, MTMR7, MYCBP2, NALCN, NANS, NAV1, NDUFA3, NOP14, NUDT6, NUMA1, PACRGL, PALLD, PARP9, PAX8, PDE8B, PGS1, PHKG1, PNKP, POLR3C, PRKAR1B, PRPF31, PSCA, PSMG4, PSPC1, PTOV1, RAB11B, RAD54L, RBKS, RHOQ, RNF115, RPE, RPF1, SAPCD1, SLC20A2, SLC22A23, SLC4A5, SLC7A6, SLC7A6OS, SLX1A, SLX1B, SMIM19, SPATA1, ST3GAL3, ST7L, STARD5, STAT1, SUMF2, SUN2, TAF1D, TAPBPL, TBC1D17, TFPT, THAP2, TRIM14, TRIM25, TTN, TUBB2B, UBE2D4, UCKL1, UNK, UNKL, UVRAG, VAMP1, VGLL4, VPS37A, WDR41, WDR73, WLS, WNT2B, YARS2, ZACN, ZBED8L, ZC3H14, ZFC3H1, ZFPM2, ZNF227, ZNF235, ZNF276, ZNF300, ZNF420, ZNF512B, ZNF585A, ZNF655, ZNF7, ZNFX1
Column: NIHMS1970882-supplement-6.xlsx-Transcript_Pairs_Configuration-GeneSymbol

Paper: PMC10989277
